Source: Rummagene, which extracts columns of genes from supplementary tables. Genes are given as human symbols even where the study used another organism, and not in the table's order.

Genes (5): LRP1B, PROCR, TMEM109, LRG1, CYSLTR2
Column: v1.xml-Table_2-Gene

Genes (6): RGS18, ENG, CFHR5, VWF, SERPINA5, CENATAC
Column: v1.xml-Table_3-Gene

Genes (9): RGS18, LRG1, VWF, ENG, CENATAC, SERPINA5, CFHR5, PROCR, CYSLTR2
Column: v1.xml-Table_5-Gene

Paper: PMC13797491
